Paper: PMC7647787
Source: Rummagene, which extracts columns of genes from supplementary tables. Genes are given as human symbols even where the study used another organism, and not in the table's order.

Column: IJAC2020-8859425.nxml--Sample; IJAC2020-8859425.nxml--Sample_no
Caption: sample and the contents of CQAs were determined, and the results are shown in **Table 4**  Content and similarity of CQAs in 26 samples of V. anthelmintica3,4-CQAS1S2S3S4S5S6S7S8S9S10S11S12S13S14S15S16S17S18S19S20S21S22S23S24S25S26
Genes (14): PSMD1, RPS13, RPS15, RPS16, RPS17, RPS18, RPS19, RPS20, RPS21, RPS23, RPS24, RPS25, RPS26, RPS5
